Paper: PMC10281753
Source: Rummagene, which extracts columns of genes from supplementary tables. Genes are given as human symbols even where the study used another organism, and not in the table's order.

Column: ddad051.pdf-2-TM7SF2
Genes (22): IGFN1 SNAI3 DST BTBD1 TCAP SMTNL1 SGCG FXR1 ADD1 LDHA STAC3 MYOM1 MYLK RAPSN FRG1 CHD2 GATM MYL1 COLQ TNNC2 ACTA1 MYL5
